Paper: PMC10778184
Gene lists read by software from the paper's tables and supplementary files (Rummagene). Names were converted to human gene symbols, whatever the organism studied; row order is not kept.

Column: cells-13-00025.nxml--Name
Caption: druggable targets, such as KIT, ERBB2, VEGF and PDCD1 and others as summarized in **Table 4**  Expression of immune checkpoint genes and druggable targets by OSA cell lines. All shown in log2 fold change-CD154|TNFSF5TNFRSF5CD122CD137, 4-1BBOX40GITRA2ARB7-H3CD152INDOINDOL1NOX2PD-L1TIM3VISTAc-KITVEGFHER-2|c-erbB-2PD1
Genes (25): ADORA2A, BTLA, CD27, CD274, CD276, CD28, CD40, CD40LG, CTLA4, CYBB, EGFR, ERBB2, HAVCR2, ICOS, IDO1, IDO2, IL2RB, KIT, LAG3, PDCD1, TNFRSF18, TNFRSF4, TNFRSF9, VEGFA, VSIR

Column: cells-13-00025.nxml--Alias
Genes (13): CD274, CD276, CD40, CTLA4, CYBB, HAVCR2, IDO1, IDO2, IL2RB, TNFRSF18, TNFRSF4, VEGFA, VSIR
